Paper: PMC9439647
Gene lists read by software from the paper's tables and supplementary files (Rummagene). Names were converted to human gene symbols, whatever the organism studied; row order is not kept.

Column: jir-15-4939.nxml--Unnamed_0
Caption: properly and 17 of them had significantly different between VSA, ST and normal control (**Table 2**)  Cytokines with Significant Difference in CON Group, ST Group and VSA GroupIL-15IL-4IL-1raIFN-γIL-12p70IL-17AIL-8IL-13IL-1αMIP-1βIL-2IFN-αMIP-1αIL-6IL-10PDL1MCP-1
Genes (10): IL10, CCL2, IL6, IL17A, IL13, IL15, IL2, CD274, IL1RN, IL4
